Gene lists read by software from the paper's tables and supplementary files (Rummagene). Names were converted to human gene symbols, whatever the organism studied; row order is not kept.

Genes (6): ELOC RBX1 CUL2 LRRC41 DDX5 ELOB
Column: 12915_2025_2363_MOESM1_ESM.docx-2-18sRNA

Genes (11): CUL2 DDX4 DDX5 ZBTB16 GAPDH ELOC RBX1 ELAVL1 LRRC41 LIN28A ELOB
Column: 12915_2025_2363_MOESM1_ESM.docx-3-Antigen

Genes (163): A2M ANXA6 ATP2A2 PSMC2 DYNC1H1 EEF1D STAT1 GART TKT RAI14 ALDH18A1 PRMT1 MCM7 SEC61A1 CCT8 VDAC1 LONP1 UBA1 ITPR3 CCT7 RPL37A WARS1 EIF6 ENO1 ANXA1 FASN RANBP2 CCT6A RRBP1 TSC22D2 EFTUD2 EIF3L EPRS1 ELOC STT3A DHX9 SUPT16H IMMT COPB2 HNRNPK CCBE1 EIF4A3 AASDHPPT IMPDH2 TRIOBP CAP1 NOC2L HADHB ZSWIM8 ZER1 MYL6 CDC42BPB ALDH1A1 CLIC1 ARHGAP1 NRBP1 HSPA9 APRT PRKDC CLTA TRAP1 H1-4 YWHAE HSPB1 OAS2 MX1 LRRC42 YWHAH DDOST HSPD1 TRIM28 GPS1 PFKP DDX5 COPG1 RAN KLHDC3 NOC3L SAMHD1 MX2 CACUL1 PTBP1 HPX UBE2I MGST1 MYO1C PSMC1 TSC22D4 FEM1B CUL2 AHNAK ELOB CCDC71L P4HB HNRNPL ELAVL1 PARP10 DPYSL2 VDAC3 PSMC5 FSCN1 PLOD1 CAV1 GANAB SLC16A3 SUMO1 RALY PON1 MCM3 PAICS PDIA3 GFPT2 RBX1 HYOU1 DNAJA1 AFG2A SRM RANGAP1 XRCC5 MVP PCNA COPA IARS1 MCM5 PSMD3 FARSB AHCY SPG21 PDIA4 UACA ALDH1A3 PFN1 PSMD11 MTHFD1 DARS1 CCT5 ISG15 NONO EDC4 ALDOA TERT XRCC6 UQCRC2 CAPZB MPRIP ZYG11B TLN1 IGF2BP2 SQSTM1 GFPT1 NUMA1 VCP LRRC41 RPL35A TCP1 KPNB1 FXR1 PCBP2 CRTAP SLC25A3 NOP56 RARS1 PGK1
Column: 12915_2025_2363_MOESM2_ESM.xlsx-Dataset_S1-Unnamed_2

Genes (623): HIC1 OR2T8 PLPPR4 YIPF1 PLEKHA7 DCBLD2 DOP1B SERPINB7 MKRN3 PNPLA8 CTSL PODXL EDN1 TNFSF8 ANKFY1 TMA16 PDE3A CRACD MBOAT1 CCDC25 APCDD1L NDUFB10 ZNF609 ST3GAL1 MAPK11 ITPKC SLC16A1 FIGN ID1 EPHB1 ATP6V1A ADAMTS15 PIGF SSBP2 GANAB ABTB2 OPHN1 KITLG PRDX4 SPTBN2 TPM4 SGSM2 PRRT2 SAMD12 TNRC6C TNXB CD83 TXNRD1 MLLT11 ZDHHC16 PCDH18 DHCR24 PEAK1 SEMA6B RAB30 WARS2 ITPR1 ZFHX2 ANKMY2 COX4I1 LMBRD2 MAL2 EHBP1 SSPN COL5A1 CD200 MRPL23 FZD4 DLK2 SLC46A3 CDK14 SDC1 C1GALT1 NOMO3 DNER NR3C2 KRT34 UBE2H MIMS2 RGS19 CLCA2 LRP11 SPIRE2 KMT2D PRUNE2 PIK3IP1 MTNAP1 LIPG SNX29 IL6 C5orf24 ST3GAL5 ZBTB4 MDC1 PARVA FAT4 MPHOSPH9 PTGS2 RASSF2 DST VOPP1 ZNF606 LRRC8B KBTBD8 SMN1 SLC25A44 MT1X MPP2 DCAF16 URB2 FBXO6 CTSO GBE1 AGTR1 KLHL28 ZC3H12A SFXN4 CCDC85A ABCC4 DOCK11 EIF2AK4 NIPAL3 SLC25A24 ADA CXCL1 RHBDF2 TTC21A SLC41A2 B4GALT5 GSDME PPP2R5B GPRC5A FIZ1 SPINT1 TBCK TGFBR2 WBP1 KCNC4 SERINC1 NCKAP1 CMTM3 OXTR TMEM14B MXD4 ULBP2 TXNDC5 TFPI2 DRAM1 PMEPA1 CAPS EXPH5 ENPP1 AHNAK2 HEG1 ADGRL4 LRRC41 INHBA TNFAIP3 CXCL3 PWWP2B CILK1 VPS26C USP32 SLC29A4 ZFHX4 BBC3 CYBRD1 COL16A1 GLIPR2 PLAU ZDBF2 RARG SMOC1 LASP1NB TGFB2 LPCAT1 KCNIP4 SNX13 FRAS1 DNAL4 IL33 B3GNT5 FKBP9 ABCG2 COL17A1 PIERCE1 CORO2A EIF4EBP2 CYLD APOE TBXA2R TIAM1 SERTAD2 SUFU SLC27A1 HES6 SGMS2 ZBTB41 TTL SPRY1 SESN3 KMT5A WNT3 RNFT1 TNFRSF9 STAT2 EHD3 DSTYK CPOX TAOK1 ATP11C ATXN10 COPG2 JUP IGFBP3 MPRIP REEP4 SCN3A SLC16A14 KIF3A IL27RA FZD8 BTG2 C17orf67 CXCL2 LYPD6 POSTN NPTXR ATP8B1 ZNFX1 ADAMTSL4 RAMP2 INTS9 MED12L DUSP8 TPP1 FRAT2 VANGL1 MRPL10 MAP1A PER2 MTHFR SLC4A8 NPTX1 APLP2 POLR3G CENPP FRY BCL2A1 PYROXD1 CSF2 PRDX3 PTPN14 EDA2R PTX3 DOK4 PARP3 RAB28 ZNF100 NCBP1 TRIM37 CCL20 ARHGAP12 HS3ST3A1 NT5E IPMK TP53I3 ABT1 EI24 INPP5A CXCL6 MPC1 JARID2 GFM2 AAK1 MORF4L2 SLC2A6 ZNF616 DHRS2 DOCK4 GPR3 SERF1B ADAM15 ZNF138 INIP KRTAP2-3 MSC RTEL1 AHNAK PRRX1 CNOT6 MIMS1 STK40 RNF150 ITGB5 TNFSF4 GAB1 IER3 MEST RIF1 FZD6 LMOD1 INCA1 MESD MMP3 ZBTB37 SMIM30 HK2 PPP1R11 ARHGEF1 GKN2 F2RL1 TBC1D9B CDH18 RNF115 SLC41A3 HAPLN1 ITGA7 PDE2A NDFIP2 PDE5A CMC2 UCN2 ZNF267 LEF1 ABCB1 MYD88 P2RY1 LTBP1 SLC25A45 PAQR3 PCYT1B KMT2A QPCT ARMH4 CGGBP1 CXCL5 CHST11 FNDC10 DENND4B CPA4 TMC6 KIT CPXM1 PLPBP SEMA3C E2F2 GBP4 NUAK2 ZNF836 DHFR NBEAL1 MSMO1 SH3BP4 GMNC PCSK5 PIK3C2A MAPK13 KIAA0513 FYTTD1 DEPDC1B TERT PCNX3 SYNPO2 TRERF1 DAAM1 C3orf52 CEND1 ZNF112 ANP32A ZSWIM4 UGT8 ACTR3 MMP1 IL32 NOLC1 GDPD1 OLR1 AGAP2 TTBK2 HSD3B7 POLR1G TMEM154 ASF1A ZNF345 AKAP5 TACC1 SOX4 KDR ANKRD34A PRKCA PHC3 FBXO32 IL1B BIRC3 VAT1 GBA2 ICAM1 EXOSC6 MGARP PKNOX2 SEMA7A H2BC21 FAM234B RAB40B TOMM34 MVB12B TRPM2 NEK7 C5orf15 SUPT16H IL1A ZW10 KLHL8 EFNA1 NEURL1B ZNF232 ZBTB42 FUCA2 TMEM203 SCART1 BRAF CLGN TMEM117 SLC12A8 PLIN3 MALSU1 ESM1 CCDC40 TUBB6 CASP7 TULP3 NFKBIA FBXO10 MAGED4 MKNK2 GAREM2 SHC3 GNG11 TFRC PARD6G ERFE FOXP4 STX12 DMD STK24 ETV4 SERPINE1 LIMD2 COL27A1 C3 NOG FAM117B RAB3IL1 CA11 ASPH MAP2 CMKLR2 IRS1 RFLNB CXCL8 PDZD11 KCTD12 PLPP4 ANKRD1 DBP SCUBE2 PGM2L1 BICD2 NTM ZNF718 IFIT1 CTSF JAZF1 NIM1K BDKRB2 RNF168 SYT11 ARHGEF2 CHST14 TLE5 HAS2 TMEM59L LIF FAM20C DUSP10 CDKN1A HLX SEC14L1 P4HA3 ARL17B IGFBP4 PLXNB3 LIMCH1 COL7A1 DGKG CHRDL1 NES L2HGDH LEPR RMI2 CMTM1 AMIGO1 TMEM170B HABP4 RELB KIAA1958 ARL1 GDF15 ZNF469 IFNE MT2A RHEB SAMTOR TNRC6B C2CD2 CTSS NDUFAF6 FBXO8 HMOX1 SPEN CEMIP STIL FGF7 LYRM2 PRKD1 EARS2 ADPRH NPR3 S1PR1 MTARC2 KIF5C ANPEP STAT3 VPS35L TYW3 GPR153 MEX3D SEMA3B CDKL5 APC METTL15 CCSAP TOPBP1 MAGI1 RPS18 DENND10 MOV10 SYTL2 STARD4 CROT CSMD3 NPPB BRWD3 ZNF253 MDN1 CCL2 RBPMS2 MEX3B KLHDC3 RAB3IP TMEM132A SLC39A10 TNFRSF10A KLHL12 MINDY2 PTGIS BHLHE41 NR2F2 POU2F2 ACSS1 TNC IRAK2 GBP3 SUSD5 AOX1 KATNB1 TMEM255A DDB2 RSPO3 REPS2 LARP1 PF4V1 ELOC SEC22B SLC2A12 ERBB3 LAMP3 MARCHF2 USF3 CAP1 TMEM156 SLC40A1 TIMMDC1 MYCBP2 STAG2 SIGLEC15 ZDHHC18 MYLK COL11A1 ECHDC3 TNFAIP2 PTCHD4 LIMA1 CLDN1 ISG20 ZNF738 HES2 COLEC12 RPL36 NPAS2 MCFD2 RHOB IL13RA2 CCSER2 SAT1 HTR7 MICOS10 TMEM109 UBE2F FAM120B ZNF594 GJA1
Column: 12915_2025_2363_MOESM3_ESM.xlsx-si-LRRC41_VS_si-NC-Dataset_S2_Differentially_expressed_genes_identified_between_si-LRRC41_and_si-NC_in_this_study

Genes (624): MDN1 PLIN3 PIERCE1 SNX29 LARP1 KLHL8 L2HGDH NDFIP2 IL32 CORO2A SPTBN2 ANPEP NDUFB10 MAPK13 BTG2 TPM4 ARL1 AGAP2 MAGED4 GBA2 MSC FRY COL5A1 CPXM1 EARS2 LIMD2 PTCHD4 ULBP2 NTM PTPN14 KIF5C FBXO6 PLXNB3 CTSS EDN1 FKBP9 KCTD12 MGARP GBE1 TTC21A CNOT6 CYLD RTEL1 OPHN1 CCDC85A MXD4 LIF STAT2 CEMIP INIP TBC1D7 NR3C2 MAPK11 TNRC6C COL17A1 ZW10 SLC40A1 SEC22B ASF1A SLC29A4 NUAK2 LIMCH1 AHNAK ASPH CTSF ST3GAL1 INPP5A PEAK1 DOK4 TTL MEST RNF168 DAAM1 MPRIP MTNAP1 TP53I3 TGFBR2 SLC25A45 PIK3IP1 MESD KIF3A PPP2R5B SLC41A3 EFNA1 ISG20 ZNF112 KIT CENPP DNER GBP4 TXNRD1 CDH18 IGFBP3 CPA4 HSD3B7 APCDD1L PRKD1 ZNF738 KRT34 ZDHHC16 ZBTB37 RPS18 NPPB HTR7 PDE3A COL11A1 TFRC STAT3 TNFAIP2 MSMO1 LMOD1 FZD4 GDF15 AKAP5 OXTR LEPR WARS2 TMC6 ATP8B1 ST3GAL5 DOCK11 DBP CMKLR2 C3orf52 TMEM170B ANP32A COX4I1 HLX SERPINB7 FAM117B ZNF232 PCSK5 PNPLA8 VPS35L MCFD2 TNFAIP3 CAPS ARL17B KIAA1958 TLE5 MEX3B SMN1 RNF115 MYLK USF3 EDA2R MAP2 SIGLEC15 DGKG ABCG2 GJA1 NPAS2 MYCBP2 RAB30 PRDX3 P4HA3 TRERF1 PGM2L1 ZNF836 KLHL12 SCART1 MDC1 SLC2A12 IGFBP4 PLPBP BRAF EIF4EBP2 ZNF616 SPINT1 NIM1K VANGL1 ITGA7 TMEM255A PARD6G ZNFX1 ZBTB4 KLHDC3 MED12L CXCL2 GPR3 EHBP1 UBE2F IER3 PWWP2B ABT1 CDKL5 IFNE MAL2 LASP1NB ATP11C ADAMTS15 COL7A1 NFKBIA STK40 GKN2 KLHL28 TGFB2 NT5E PDZD11 LYPD6 MRPL10 NCBP1 DHFR KATNB1 FIGN HES2 SLC39A10 CDK14 CTSL SLC25A24 FZD8 CXCL1 KBTBD8 ZNF100 KIAA0513 MIMS1 GPR153 IL1A SAMTOR MTARC2 JARID2 POU2F2 DUSP8 SAMD12 ATXN10 CLCA2 ABCB1 HAS2 SUFU KMT2A TOMM34 DNAL4 TYW3 PPP1R11 NDUFAF6 NR2F2 BRWD3 NEURL1B CASP7 NES ADA CDKN1A SPIRE2 HIC1 BCL2A1 RAMP2 EIF2AK4 GNG11 SERF1B IFIT1 DENND10 APC RFLNB HEG1 RHOB HMOX1 AOX1 SEMA3C EXOSC6 WBP1 CHRDL1 ARHGAP12 CSMD3 IRAK2 PDE2A INHBA CSF2 SPEN APOE SSBP2 FBXO10 SYNPO2 TACC1 MKRN3 C17orf67 TMA16 RAB3IP LTBP1 F2RL1 GMNC CCDC40 NOG NBEAL1 EPHB1 SLC27A1 C2CD2 AHNAK2 SMIM30 UBE2H RIF1 PAQR3 FNDC10 LYRM2 RMI2 ZNF594 TBCK UGT8 REPS2 PRKCA RSPO3 RHEB ZSWIM4 IL6 COL16A1 SGSM2 SERPINE1 SUSD5 RHBDF2 IRS1 ANKMY2 TRIM37 TNXB FZD6 CXCL5 ITGB5 ADAM15 IL13RA2 PCDH18 CCL20 ABCC4 ZNF253 SLC46A3 SLC16A1 BBC3 DLK2 ZBTB42 PER2 PCYT1B TMEM117 PRDX4 TOPBP1 NPTXR IL1B EHD3 INCA1 STX12 KRTAP2-3 LIMA1 PIGF AMIGO1 COPG2 CXCL6 BIRC3 LMBRD2 PRRT2 FAM120B ZNF609 FBXO8 MORF4L2 DUSP10 JAZF1 MOV10 TXNDC5 REEP4 SERTAD2 ACSS1 PIK3C2A NCKAP1 ERBB3 CHST11 OLR1 CTSO HK2 ITPKC DHRS2 CPOX LPCAT1 TNFSF8 PTGS2 PARP3 PLPP4 STIL MICOS10 GAREM2 CCDC25 PRUNE2 OR2T8 MT2A PHC3 INTS9 GAB1 KMT2D MTHFR TMEM156 GANAB MARCHF2 PCNX3 CHST14 CXCL3 KMT5A RBPMS2 FRAT2 FRAS1 PLPPR4 COLEC12 TNFSF4 AAK1 CMC2 DOCK4 PLEKHA7 HAPLN1 BDKRB2 ANKRD34A CCSAP LRP11 ATP6V1A ZFHX4 KDR ZC3H12A ETV4 SH3BP4 MINDY2 MMP3 STAG2 MMP1 CMTM1 SSPN CGGBP1 CMTM3 ITPR1 FAM20C E2F2 DHCR24 ACTR3 SUPT16H GLIPR2 TPP1 SOD2 TNC KCNC4 C1GALT1 ADPRH PDE5A B4GALT5 AGTR1 CRACD USP32 CD83 MIMS2 GSDME GPRC5A QPCT ZNF345 DMD GFM2 ZBTB41 KCNIP4 LIPG ARMH4 SNX13 SEMA6B SPRY1 NPR3 SLC12A8 ENPP1 SEC14L1 MPHOSPH9 DST CLGN NPTX1 DRAM1 NOMO3 B3GNT5 ZNF267 RAB40B PMEPA1 STK24 TERT C3 FIZ1 CAP1 FAM234B P2RY1 ANKRD1 CXCL8 PYROXD1 CYBRD1 YIPF1 ZNF718 FYTTD1 S1PR1 TMEM14B ICAM1 RNF150 PTX3 DCBLD2 FGF7 ZDHHC18 DEPDC1B MBOAT1 FBXO32 WNT3 MPC1 TMEM59L TBXA2R MKNK2 DCAF16 MT1X C5orf24 SDC1 SLC41A2 MAGI1 RASSF2 SMOC1 FOXP4 TNFRSF9 PRRX1 SERINC1 MAP1A CD200 SYTL2 TRPM2 LAMP3 RARG TMEM109 CILK1 FAT4 CA11 CEND1 IL27RA SCN3A SEMA7A TNFRSF10A RGS19 RPL36 GBP3 MLLT11 SLC16A14 ADGRL4 LRRC41 COL27A1 PLAU SLC25A44 SHC3 TULP3 TIAM1 VOPP1 ECHDC3 SLC2A6 PODXL TMEM132A EI24 SAT1 RNFT1 DOP1B MEX3D RAB28 DDB2 ZNF469 TFPI2 BHLHE41 HABP4 SYT11 ABTB2 ZDBF2 JUP H2BC21 ARHGEF1 NEK7 IL33 HS3ST3A1 TUBB6 KITLG ESM1 MPP2 UCN2 BICD2 FUCA2 CLDN1 MALSU1 EXPH5 LEF1 ELOC IPMK LRRC8B POLR3G DSTYK ERFE C5orf15 SGMS2 HES6 PKNOX2 MYD88 ADAMTSL4 SOX4 GDPD1 POSTN CROT RELB PARVA SESN3 SEMA3B MRPL23 ANKFY1 RAB3IL1 APLP2 VAT1 STARD4 TMEM154 TBC1D9B TIMMDC1 TAOK1 TMEM203 METTL15 PF4V1 ZNF138 ZFHX2 PTGIS URB2 SFXN4 DENND4B TNRC6B ZNF606 TTBK2 CCL2 SCUBE2 SLC4A8 MVB12B NIPAL3 CCSER2 NOLC1 POLR1G ARHGEF2 VPS26C
Column: 12915_2025_2363_MOESM3_ESM.xlsx-si-LRRC41_VS_si-NC-Unnamed_6

Genes (622): CXCL2 CTSF ZNF738 FBXO8 KLHL8 MAP1A VPS35L SLC25A24 BCL2A1 ECHDC3 SEC14L1 MKNK2 QPCT ACTR3 MPHOSPH9 MLLT11 EIF2AK4 NDUFB10 TNFSF4 GBP3 TFPI2 STX12 GNG11 RHEB TACC1 PTGIS ELOC ITGB5 MDC1 ZFHX4 COL11A1 TXNDC5 NUAK2 GBE1 INCA1 KLHL28 C5orf24 TNFAIP3 FZD4 MT2A APC NOG DUSP10 SNX13 CROT PTCHD4 JARID2 PYROXD1 ZNF609 TMEM255A GBP4 IGFBP4 TMEM156 P2RY1 MESD RFLNB RPL36 MEX3D B3GNT5 TRERF1 DBP NIM1K FAM117B TNFSF8 CLGN JUP FAM120B NOLC1 KITLG PODXL PARD6G SCN3A PIGF ZNF100 STK24 BICD2 CCL2 HIC1 SLC16A1 ABCB1 FRAS1 FBXO32 TTC21A SPINT1 C1GALT1 RNF115 DHFR CNOT6 SLC2A6 FKBP9 SERINC1 SH3BP4 MEST PLAU IL27RA KIF3A APLP2 MAGED4 NR2F2 PRRX1 KCNC4 TMEM59L CPXM1 KCTD12 ASF1A LRP11 LYPD6 COPG2 CMC2 CD83 BIRC3 CPOX PLPBP RSPO3 KMT2A AHNAK KATNB1 VANGL1 SYNPO2 GJA1 LPCAT1 ANPEP KBTBD8 POLR3G DNAL4 MBOAT1 MTARC2 BRAF RAB3IP C3 GBA2 EXPH5 PAQR3 HTR7 GAREM2 CDKL5 MYD88 DENND4B ZBTB41 ERFE FRAT2 TERT CMTM3 TBC1D9B GPR3 RPS18 RMI2 EHBP1 CCSER2 MPP2 PIK3IP1 POSTN SIGLEC15 JAZF1 ITGA7 OXTR ARHGAP12 CXCL6 EDA2R MOV10 ST3GAL5 CLDN1 PARVA CHST11 RHBDF2 USF3 SPRY1 AKAP5 C2CD2 ICAM1 PKNOX2 NFKBIA IRAK2 SERTAD2 CGGBP1 CA11 HES2 KIT NCBP1 SAMD12 MAPK13 TAOK1 KIF5C ADAM15 TXNRD1 ARL1 TNRC6B EDN1 MCFD2 CXCL8 LIF DRAM1 CEMIP LMOD1 MAL2 ZNF469 FIGN GKN2 HES6 OR2T8 NIPAL3 MORF4L2 OLR1 AGAP2 TBXA2R CRACD NPR3 RAB40B MPC1 PIK3C2A PCDH18 SUSD5 BBC3 ETV4 TNXB PRRT2 SSBP2 CEND1 HSD3B7 USP32 CHRDL1 FZD6 MED12L UBE2H ZNF138 RNF168 KIAA1958 CXCL1 ARHGEF2 TMEM132A NDUFAF6 B4GALT5 MAGI1 SLC25A44 FUCA2 PTX3 PER2 SYT11 DEPDC1B SMOC1 ZNF718 EXOSC6 CHST14 MYLK SSPN INPP5A BTG2 ENPP1 SEMA6B STAT2 WARS2 ZNF616 LRRC8B ANKRD34A SLC12A8 ZBTB4 PTGS2 PF4V1 IRS1 KRTAP2-3 SEMA3C NDFIP2 ADPRH ARHGEF1 AGTR1 RAB3IL1 UCN2 MRPL23 RELB MSC STARD4 ANP32A COX4I1 MVB12B POU2F2 KMT2D PGM2L1 SGSM2 TGFB2 ATXN10 ABT1 SAMTOR HK2 PLIN3 TMA16 GSDME PRKD1 MKRN3 RNF150 APOE REPS2 PDE2A STIL TP53I3 ZFHX2 MGARP CAPS CCL20 ADAMTS15 SUPT16H NCKAP1 TMEM154 CAP1 PDE3A SLC41A3 HLX MXD4 CTSO NPTX1 TBCK LIMA1 AMIGO1 TNC ADGRL4 TRIM37 MALSU1 AOX1 IL1B ULBP2 S1PR1 SLC2A12 HS3ST3A1 CD200 FAM20C RGS19 GDPD1 NOMO3 TUBB6 ZNF836 KDR EFNA1 SLC40A1 ABTB2 ZNFX1 DST TRPM2 ZBTB42 MT1X RTEL1 COL7A1 MSMO1 PRDX4 FAM234B SERPINB7 CENPP SDC1 L2HGDH CTSL ATP8B1 RAMP2 NBEAL1 DOP1B H2BC21 LTBP1 LAMP3 APCDD1L KMT5A LARP1 HMOX1 DMD GLIPR2 TIMMDC1 ST3GAL1 TPP1 ZSWIM4 ZC3H12A FYTTD1 ZDHHC16 DAAM1 ZNF594 ANKRD1 TOPBP1 SNX29 PPP1R11 SEC22B IGFBP3 PDE5A DENND10 ZW10 SEMA3B COL16A1 TMEM117 VPS26C TULP3 GPRC5A PRKCA SFXN4 ATP11C HEG1 ACSS1 RARG CXCL3 MRPL10 TNFRSF10A MARCHF2 DCAF16 PNPLA8 EIF4EBP2 TGFBR2 WNT3 MDN1 LIPG FIZ1 KLHDC3 TNRC6C PTPN14 UGT8 CXCL5 SLC29A4 TFRC FNDC10 SERPINE1 SHC3 CSF2 RNFT1 CTSS FOXP4 SUFU GAB1 GPR153 DGKG STAT3 TMEM203 CDK14 NT5E PLEKHA7 CMTM1 ZNF253 KCNIP4 PCSK5 SLC39A10 PMEPA1 MYCBP2 IL33 RASSF2 CDH18 CCDC25 COL27A1 NEK7 UBE2F TLE5 POLR1G IFNE INIP CCSAP FGF7 IPMK IFIT1 FZD8 EPHB1 PLXNB3 FBXO10 FRY PPP2R5B FBXO6 OPHN1 SAT1 ADAMTSL4 MTHFR DOCK4 CCDC40 MMP3 KLHL12 ISG20 CCDC85A SLC27A1 NTM ZDBF2 YIPF1 CMKLR2 TNFRSF9 MINDY2 BHLHE41 SCART1 ABCC4 ERBB3 LMBRD2 SMIM30 PCNX3 TTL E2F2 NR3C2 VOPP1 GFM2 PLPP4 ARL17B IL13RA2 SESN3 IER3 TMC6 AAK1 DUSP8 ANKMY2 COLEC12 PRDX3 C3orf52 LASP1NB C17orf67 CSMD3 SLC25A45 KIAA0513 EARS2 SYTL2 ZNF345 CLCA2 ZBTB37 VAT1 MIMS1 MMP1 NPPB CORO2A FAT4 GDF15 MICOS10 ZNF267 RIF1 PLPPR4 TOMM34 MTNAP1 ASPH LRRC41 PIERCE1 METTL15 CYLD RHOB EI24 RAB30 LIMD2 IL6 LIMCH1 MPRIP ESM1 PCYT1B IL32 DHRS2 DCBLD2 STAG2 SEMA7A URB2 PEAK1 CILK1 F2RL1 P4HA3 ZNF112 EHD3 PRUNE2 GANAB ZNF606 CDKN1A TMEM170B SLC41A2 DHCR24 DDB2 ITPR1 MIMS2 SPTBN2 NPTXR SLC46A3 COL5A1 HAS2 PARP3 KRT34 SERF1B ADA SLC4A8 HAPLN1 ANKFY1 INTS9 COL17A1 CYBRD1 RAB28 ARMH4 NES BRWD3 MEX3B DNER RBPMS2 SLC16A14 SOX4 DOCK11 TPM4 HABP4 CASP7 IL1A LEF1 SMN1 AHNAK2 SCUBE2 ABCG2 C5orf15 TMEM109 REEP4 ZDHHC18 ATP6V1A MAP2 DOK4 TTBK2 TYW3 SPEN LYRM2 DSTYK PWWP2B PDZD11 GMNC MAPK11 NPAS2 STK40 TNFAIP2 TIAM1 TMEM14B ITPKC NEURL1B SPIRE2 PHC3 SGMS2 WBP1 INHBA BDKRB2 LEPR DLK2 ZNF232 CPA4
Column: 12915_2025_2363_MOESM3_ESM.xlsx-si-LRRC41_VS_si-NC-Unnamed_14

Genes (212): ZNF141 SERPINB7 CLEC2D TPM4 ISM2 ITGA2 SUMF1 MX2 GALNT1 ZSWIM5 BOLA2B CLEC2B IGFBP3 ANKRD52 GALNT12 KCND1 ADAMTS15 NOG TMEM62 MAP2 GANAB ANXA10 FAM133A PRRT2 LIPG SEMA5A MAMDC4 ARL17B ZW10 DEXI SCNN1D FPR3 CPT2 SHANK1 CASP7 FAM131B ZNF267 STX12 DMBT1 ZNF138 PLAU ZNF100 MYO1B NEU1 SERHL2 ZNF440 LMF1 NOLC1 MEX3D HAS2 ETV5 CIMAP1B TTC21A DOK5 ADAMTSL4 ZFHX2 MME PLAT ITGA7 SEMA4B RAB27B HIC1 CBR4 SEMA3B DNAJC30 GCC2 IFI44L ADAMTS4 DNER SAMD3 NIBAN2 MUC1 MEST FAM174B DKK1 RGS14 TLE4 TOMM22 GRB14 TNFRSF19 NDNF ADAM9 ZNF616 LRRC2 EVI2B PSG2 IGSF9 DDX5 RGS17 JPH2 KRTAP2-3 MCFD2 CDK14 NRP2 ZNF219 ISCA2 RAPGEF6 KRT34 ZNF664 FRAS1 G3BP2 CHSY3 PSG5 ARHGEF4 POU2F2 GPRIN1 RHOB STARD3NL ARHGAP12 ENOSF1 ZDHHC18 SERPING1 CCNH FOXP4 MKNK2 WSB2 PDCD4 CDCP1 KCNK2 CRABP2 OAS3 COLEC12 CCN4 PODXL IL6R ULBP2 ZNF14 TMEM200A SCG2 CNTNAP1 PCYT1B ITPR1 SLC4A7 TNFRSF9 HABP4 ERLEC1 MFSD1 MESD PHKA1 CXCL8 SFXN5 KLHDC3 MCAM ABHD17C ALPK2 SPAG4 PLXNB3 JAM2 SERPINE1 BHLHE41 TSPAN15 RHOJ TUFT1 PRR15 ADSS1 ID1 CD82 MFAP3 ISG20 HEPH SLC9A5 LTB4R RGS19 LAMA5 LYPD6 CNTN5 SORCS3 NBPF11 PDE4D ICAM1 DIRAS3 MBNL3 MAST1 MTUS1 MMP25 PAPPA GPRC5B NAGLU SESN3 SMIM14 PRMT6 SLC39A10 ZNF764 TMEM158 GBP5 CARNMT1 NPPB IL33 ZNF714 AGAP2 LRRC15 C1QTNF1 ANPEP ARL2BP NEFM ARHGAP42 SLC44A5 CFAP96 GPR156 CYP1B1 BCL7A AGTR1 APOBEC3G ALG9 ECHDC3 PTX3 SPTAN1 ARL5B PCNX3 SLC16A14 TBC1D8 ZNF426
Column: 12915_2025_2363_MOESM4_ESM.xlsx-si-DDX5_VS_si-NC-Dataset_S3_Differentially_expressed_genes_identified_between_si-DDX5_and_si-NC_in_this_study

Genes (212): ISG20 CBR4 PLAU SFXN5 MAP2 GCC2 FPR3 ERLEC1 MTUS1 SERPING1 JAM2 BOLA2B DDX5 MESD ABHD17C GBP5 CD82 NAGLU DEXI NOLC1 POU2F2 PLAT TMEM62 PLXNB3 CPT2 PHKA1 GPRC5B LAMA5 CASP7 SERHL2 MYO1B LYPD6 BCL7A MMP25 ZNF141 CDK14 ANXA10 PODXL TSPAN15 SERPINE1 GRB14 SEMA4B ENOSF1 EVI2B ARL2BP ALG9 FRAS1 ECHDC3 FOXP4 MCFD2 HFE PRRT2 RAB27B SLC9A5 ADAMTS15 G3BP2 RGS19 CCN4 PRR15 MEX3D DNAJC30 IFI44L ISCA2 CFAP96 DIRAS3 ZNF219 CLEC2D IGSF9 STX12 MAST1 PCYT1B ITPR1 ZNF440 CNTN5 ZNF714 FAM133A KCNK2 NOG SAMD3 MME SORCS3 ADAMTS4 RGS17 ANPEP GANAB LIPG DMBT1 CLEC2B MAMDC4 TMEM158 KRTAP2-3 OAS3 MFSD1 COLEC12 ZSWIM5 ZNF664 SLC4A7 CRABP2 GPR156 MKNK2 MBNL3 TOMM22 C1QTNF1 WSB2 HEPH ADSS1 ZNF616 PDCD4 AGAP2 LRRC15 FAM174B TLE4 SLC16A14 PDE4D ZFHX2 TNFRSF9 NDNF CARNMT1 SEMA5A ZNF138 SCG2 RGS14 IGFBP3 TMEM200A ZDHHC18 LRRC2 HABP4 SCNN1D RHOJ SLC39A10 SMIM14 SHANK1 AGTR1 PSG5 IL6R STARD3NL CNTNAP1 SUMF1 ZNF764 ARHGAP42 ZNF267 CDCP1 TTC21A ULBP2 SPAG4 ANKRD52 CHSY3 NBPF11 NPPB APOBEC3G PSG2 ZNF100 RHOB NEFM ADAMTSL4 LTB4R ZNF426 MUC1 TNFRSF19 PTX3 ITGA7 DOK5 MFAP3 ZW10 LMF1 DNER BHLHE41 MCAM RAPGEF6 SPTAN1 FAM131B ADAM9 TPM4 CIMAP1B ZNF14 PCNX3 SEMA3B CCNH DKK1 PRMT6 GALNT1 TUFT1 ISM2 CYP1B1 HAS2 TBC1D8 MX2 HIC1 KRT34 SLC44A5 ARHGAP12 ARL5B MEST KLHDC3 ARL17B ETV5 NRP2 SERPINB7 ITGA2 NIBAN2 ARHGEF4 NEU1 SESN3 ICAM1 PAPPA JPH2 CXCL8 KCND1 ALPK2 IL33 GALNT12 GPRIN1
Column: 12915_2025_2363_MOESM4_ESM.xlsx-si-DDX5_VS_si-NC-Unnamed_6

Genes (211): TNFRSF19 GPRIN1 ZNF764 SPAG4 SLC44A5 SCG2 PDE4D ISCA2 TUFT1 ZNF426 G3BP2 ISM2 STARD3NL GALNT1 GANAB CDK14 ANPEP SLC9A5 ADAMTS4 SESN3 AGAP2 ERLEC1 JPH2 GPRC5B NBPF11 ZW10 PRMT6 PTX3 ZNF440 NOG PSG5 MX2 ARHGEF4 NPPB DMBT1 KRT34 ZNF219 LRRC2 MCAM CASP7 MAST1 IL33 ALPK2 ICAM1 KCND1 CNTNAP1 PCNX3 C1QTNF1 SEMA5A CXCL8 ZNF267 ADAMTSL4 SMIM14 IGFBP3 GRB14 CARNMT1 CD82 HEPH DKK1 SLC16A14 PRR15 SHANK1 PDCD4 BCL7A TLE4 ARHGAP42 NEFM ZNF141 CLEC2D ITPR1 LYPD6 PAPPA FAM174B ITGA2 CHSY3 TBC1D8 PRRT2 IGSF9 MBNL3 DDX5 SLC39A10 SERPINB7 ZSWIM5 ADSS1 ITGA7 EVI2B TPM4 CNTN5 ZNF616 CDCP1 SLC4A7 MME HIC1 GCC2 PLXNB3 ISG20 ARHGAP12 MTUS1 DNAJC30 TMEM200A MKNK2 ZNF714 PLAT IL6R PLAU DIRAS3 FOXP4 HAS2 RAB27B TMEM158 PODXL MFSD1 COLEC12 NDNF MAMDC4 ZFHX2 GBP5 SEMA3B SERHL2 CLEC2B ZNF14 ETV5 ARL17B TMEM62 RGS17 CFAP96 DNER RGS14 LMF1 CCNH DOK5 MMP25 ARL5B AGTR1 SFXN5 PHKA1 ANKRD52 FPR3 PCYT1B SPTAN1 KRTAP2-3 ZNF138 MCFD2 CRABP2 LAMA5 HABP4 SUMF1 ALG9 MYO1B GPR156 TOMM22 GALNT12 ZNF664 FAM133A TTC21A FAM131B KCNK2 ENOSF1 CPT2 TSPAN15 OAS3 ARL2BP RAPGEF6 CYP1B1 KLHDC3 ABHD17C NEU1 BOLA2B IFI44L CCN4 MESD MAP2 LTB4R CBR4 CIMAP1B SERPINE1 FRAS1 ZNF100 SORCS3 NRP2 ZDHHC18 MEST RGS19 JAM2 STX12 NOLC1 SAMD3 ULBP2 ANXA10 APOBEC3G NIBAN2 POU2F2 PSG2 WSB2 MUC1 TNFRSF9 RHOB NAGLU LIPG SERPING1 MEX3D ECHDC3 ADAMTS15 BHLHE41 RHOJ LRRC15 SCNN1D ADAM9 DEXI SEMA4B MFAP3
Column: 12915_2025_2363_MOESM4_ESM.xlsx-si-DDX5_VS_si-NC-Unnamed_14

Genes (68): HAS2 PLXNB3 BHLHE41 SLC39A10 ZNF100 SEMA3B HABP4 MAP2 ZFHX2 MEX3D RGS19 COLEC12 PLAU PCNX3 PCYT1B ZNF138 SESN3 MESD ZNF616 AGTR1 MKNK2 RHOB NPPB FRAS1 ECHDC3 CDK14 ARL17B ZDHHC18 ANPEP ICAM1 LYPD6 KRT34 MEST ADAMTS15 DNER PTX3 ULBP2 PODXL ADAMTSL4 MCFD2 POU2F2 CASP7 LIPG KRTAP2-3 ARHGAP12 FOXP4 PRRT2 ISG20 ZNF267 HIC1 AGAP2 NOLC1 NOG TPM4 SERPINB7 TNFRSF9 ITGA7 KLHDC3 CXCL8 GANAB SERPINE1 ZW10 IL33 SLC16A14 STX12 ITPR1 IGFBP3 TTC21A
Column: 12915_2025_2363_MOESM5_ESM.xlsx-mapped-Dataset_S4_Overlapping_genes_identified_in_this_study

Genes (14): NOG SESN3 FRAS1 MEST PCYT1B COLEC12 SLC39A10 ADAMTSL4 ITPR1 MAP2 ULBP2 ARL17B MCFD2 ARHGAP12
Column: 12915_2025_2363_MOESM6_ESM.xlsx-motif-results-Unnamed_13; 12915_2025_2363_MOESM6_ESM.xlsx-motif-results-Unnamed_14; 12915_2025_2363_MOESM6_ESM.xlsx-motif-results-Unnamed_15; 12915_2025_2363_MOESM6_ESM.xlsx-motif-results-Unnamed_16; 12915_2025_2363_MOESM6_ESM.xlsx-motif-results-Unnamed_19; and 1 more

Paper: PMC12329934
